Source: Rummagene, which extracts columns of genes from supplementary tables. Genes are given as human symbols even where the study used another organism, and not in the table's order.

Genes (5): DNAH8 DNAH9 DNAH5 DNAH17 DNAH11
Column: main.nxml--Genes
Caption: ratio, 22.8, 95% CI, 14.3 to 37.1; p = 8.5 × 10−47 (Figure 3A) (**Table 4**)  Burden analysis of rare damaging variants in ODNAH genes by hypospadias vs. control comparisonSevereb, N = 191ODNAHDNAH5DNAH8DNAH9DNAH11DNAH17

Paper: PMC10165268
